Paper: PMC10182295
Gene lists read by software from the paper's tables and supplementary files (Rummagene). Names were converted to human gene symbols, whatever the organism studied; row order is not kept.

Column: BLOODA_ADV-2022-008490-mmc2.xlsx-CATvsFMC63-geneid; BLOODA_ADV-2022-008490-mmc2.xlsx-CATvsFMC63-hgnc_symbol
Caption: Supplemental File 1
Genes (10): ABL2, ATP5MC3, CDH1, DGKI, DNPH1, GNLY, GZMK, HLA-DPA1, HLA-DRA, RGS13

Column: BLOODA_ADV-2022-008490-mmc2.xlsx-CATvsUNTR-geneid
Caption: Supplemental File 1
Genes (1217): AANAT, AARS2, ABCB4, ABCG4, ABHD18, ABHD2, ABHD5, ABL2, ABLIM1, ACOT7, ACOXL, ACTB, ACTG1, ADA, ADAM17, ADAM28, ADAMTS3, ADAP2, ADCY1, ADPGK, ADPRH, AGO3, AGPAT4, AHI1, AHNAK2, AK4, AK5, AKAP9, ALB, ALOX12, ALPK2, ALS2CL, ALYREF, AMN1, AMY2B, ANGEL2, ANKH, ANKMY1, ANKRD33B, ANKZF1, ANP32E, ANXA5, APBA2, APOBEC2, APOBEC3B, APOBEC3H, APOD, ARAP3, ARFIP1, ARHGAP10, ARHGAP11A, ARHGAP17, ARHGAP19, ARHGAP31, ARHGAP5, ARL17B, ARPC5, ARRDC3, ARV1, ASB2, ASCC2, ASF1B, ASPM, ASTN1, ASTN2, ATF3, ATG16L2, ATM, ATP10D, ATP1A1, ATP5MC1, ATP5MC3, ATP8B4, ATP9A, ATXN2, ATXN3, ATXN7L3, AURKA, AURKB, AUTS2, AXDND1, B3GNT2, B4GALNT3, B4GALT1, BACC1, BAG2, BAP1, BASP1, BATF3, BBIP1, BCAT1, BCKDHB, BCL2L1, BCL2L11, BCL3, BEND3, BHLHE40, BIRC5, BKGD, BLOC1S1, BLVRA, BMPER, BNIP3, BRCA1, BRD10, BRIP1, BTG1, BTN3A1, BTN3A2, BUB1, BUB1B, C12orf75, C14orf119, C1orf50, C3orf18, C4orf50, CACNA1I, CADM1, CALCOCO2, CALM3, CAMK1D, CAMK4, CAPG, CAPN10, CAPRIN2, CARD6, CARMIL3, CASK, CATSPERB, CAV1, CAV2, CBFA2T2, CBX7, CCDC112, CCDC149, CCDC150, CCDC34, CCDC43, CCDC50, CCDC51, CCNA2, CCNB1, CCNB2, CCNE1, CCNF, CCNL2, CCR2, CCR3, CCR8, CD109, CD180, CD38, CD47, CD7, CD70, CD74, CD79A, CD80, CD83, CD8B2, CDC20, CDC25A, CDC25C, CDC42BPA, CDC42EP3, CDC45, CDC6, CDCA2, CDCA3, CDCA5, CDCA7, CDCA8, CDH1, CDH17, CDK1, CDK10, CDK9, CDKN2C, CDT1, CENPA, CENPE, CENPF, CENPH, CENPI, CENPL, CENPM, CENPN, CENPU, CENPW, CEP19, CEP55, CEP70, CETN2, CFAP20, CFAP58, CFL1, CHAC2, CHD9, CHEK1, CHMP7, CHRNA6, CHST2, CIITA, CIP2A, CKAP2, CKAP2L, CKAP4, CKAP5, CKS2, CLCC1, CLDN12, CLIC1, CLIC4, CLP1, CLSPN, CMPK2, CNKSR2, CNST, COASY, COL23A1, COL6A1, COL6A2, COL9A2, COLGALT1, COPS3, COPZ2, COTL1, CPM, CRACDL, CRBN, CREBBP, CREBRF, CREG2, CROCC, CRP, CRTC3, CSGALNACT1, CSNK1E, CSRNP2, CTDSPL2, CTNND1, CTTNBP2NL, CUL4A, CXCL9, CXCR3, CYB561, CYB5B, CYP1B1, CYP3A7, CYP4F12, CYP7B1, DAPK1, DAPK2, DBI, DCAF12, DCAF13, DCAF15, DCTPP1, DDX39B, DDX4, DDX6, DEPDC1, DEPDC1B, DERA, DGAT2, DGKD, DGKI, DGLUCY, DHFR, DHFR2, DHRS2, DIAPH3, DIP2C, DLAT, DLD, DLGAP5, DMD, DNAJA1, DNAJC16, DNAJC30, DNAJC5B, DNMT3B, DNTTIP1, DOCK2, DOCK5, DOK5, DPEP2, DPF3, DPYSL2, DRC4, DRP2, DSCAML1, DSCC1, DSN1, DTL, DTNB, DUSP10, DUSP4, DUSP5, DUT, DYRK2, DYRK3, E2F1, E2F2, E2F7, E2F8, EARS2, EBI3, EBNA1BP2, ECT2, EDA2R, EFNA1, EGR1, EGR3, EIF4A1, EIF4E, EIF4ENIF1, ELAPOR1, ELF4, ELOVL6, EML4, EMP1, ENO1, ENOX1, ENPP2, ENPP3, EPB41, EPC1, EPCIP, EPHA4, EPSTI1, ERI2, ERP27, ESCO2, ESPL1, ETF1, ETNK1, ETV6, EVC, EVI5L, EXO1, EZH1, EZH2, F13A1, FAAP24, FABP5, FAF1, FAH, FAM111B, FAM149A, FAM153A, FAM193B, FANCG, FANCI, FAS, FBXL14, FBXL16, FBXO43, FBXW2, FCMR, FEN1, FGD3, FGD4, FGF12, FGF9, FGFR1, FGGY, FHL2, FIBP, FICD, FIP1L1, FLNA, FLT3, FNBP4, FNTA, FOXM1, FOXO1, FOXP1, FOXP2, FRMD4B, FTCDNL1, FUT6, FXYD2, GABRA6, GABRG2, GAD1, GAL3ST4, GALNT11, GALNT6, GAPDH, GARRE1, GBP5, GCNT1, GEN1, GGH, GIMAP7, GINS1, GINS2, GINS3, GK, GMNN, GNAL, GNB5, GNG4, GNLY, GNPNAT1, GOLGA8A, GOLGA8B, GOLIM4, GPCPD1, GPM6B, GPR141, GPR155, GPR160, GPR34, GPR68, GRAMD1A, GRAMD1B, GRAP2, GRIA3, GRIN2B, GRK3, GRSF1, GSE1, GTF2A1, GTF2E1, GTF2IRD1, GTF2IRD2, GTPBP3, GTPBP4, GTSE1, GTSF1L, GUCA1B, GUCY2C, GXYLT2, GZMB, H2AX, H2BC10, H2BC6, H2BC7, H2BC9, H3C3, HACL1, HASPIN, HAUS3, HAVCR2, HBD, HBEGF, HBP1, HDAC4, HDC, HDGFL3, HEATR4, HEBP1, HELLS, HEMK1, HEPH, HERC5, HERPUD2, HHIPL2, HHLA2, HIF1AN, HIVEP1, HJURP, HLA-DMA, HLA-DMB, HLA-DOA, HLA-DPA1, HLA-DPB1, HLA-DQA1, HLA-DQA2, HLA-DQB1, HLA-DRA, HLA-DRB1, HLA-DRB5, HM13, HMCES, HMGB2, HMGB3, HMMR, HMSD, HNRNPAB, HNRNPC, HOMER1, HOOK1, HOOK2, HRK, HSD17B12, HSD17B2, HSPA8, ICA1, ICAM1, ID3, IER3, IER5, IFFO1, IFI44L, IFIT3, IFNG, IFT22, IFT38, IFT81, IGF1R, IGFBP4, IGSF6, IKZF4, IL11RA, IL12RB2, IL17RA, IL17RB, IL18BP, IL18R1, IL24, IL2RA, IL6R, IL7R, ILDR2, ING5, INO80E, INPP1, INSIG1, INTS13, IQCK, IQUB, IRS2, ITCH, ITGA2, ITGAX, ITGB2, ITIH6, ITK, ITPKB, ITPRID1, ITPRIPL1, JAKMIP1, JAKMIP3, JHY, KALRN, KANTR, KAT6A, KCNAB1, KCNC4, KCNK5, KDM2A, KDM7A, KDSR, KHDC1, KIAA0753, KIF11, KIF14, KIF15, KIF18A, KIF18B, KIF20A, KIF22, KIF23, KIF2C, KIF4A, KIFC1, KIRREL3, KIT, KITLG, KIZ, KLF2, KLF3, KLHL20, KLHL35, KLHL36, KLRC1, KMT2D, KNL1, KNTC1, KPNA2, KPNA5, KRT7, L3MBTL4, LAIR1, LANCL2, LAP3, LAPTM4B, LARS1, LAYN, LCAT, LCOR, LDHA, LDLRAP1, LEMD2, LGALS1, LGALS3, LGALS9, LHX4, LIF, LIG3, LIN7C, LIPT2, LMBR1L, LMCD1, LMNB1, LMNB2, LOXL1, LPAR6, LPIN1, LPXN, LRIT3, LRP8, LRRC37B, LRRC3B, LRRC59, LRRC8B, LRRN2, LST1, LTB, LUC7L, LUC7L3, LY9, LZTR1, LZTS3, MAD2L1, MAGED1, MAK, MAML2, MAN1A1, MAN1C1, MAP3K8, MAPK13, MBOAT7, MBP, MCAM, MCF2L, MCM10, MCM2, MCM3, MCM3AP, MCM4, MCM5, MDM4, MEAK7, MED15, MED17, MED20, MEGF6, MELK, MEMO1, MGAT1, MGLL, MGST3, MID2, MKI67, MLANA, MLXIP, MMD, MND1, MOK, MPHOSPH8, MPP1, MPZL1, MREG, MRPL36, MRPL50, MRPL51, MRPS15, MT1E, MT1F, MT2A, MTERF4, MTFR2, MTHFR, MTRFR, MVP, MXI1, MYB, MYBL2, MYH4, MYO7B, MZB1, N4BP2L2, NANP, NAV2, NCAPD2, NCAPG, NCAPG2, NCAPH, NCR3, NDFIP2, NECAB3, NEGR1, NEIL3, NEK2, NFIL3, NFKBIA, NFRKB, NHS, NIPAL2, NIPSNAP3A, NKAP, NKTR, NLRP1, NOCT, NOL4L, NOL9, NOP16, NOP2, NOSIP, NOSTRIN, NPHP3, NPIPB15, NPM3, NPTX1, NQO1, NR1D2, NR4A3, NR5A2, NRBP2, NRM, NRP1, NRP2, NSUN6, NTRK1, NUDT18, NUF2, NUFIP2, NUP93, OAS1, OAZ2, OBSCN, OCA2, OCM, OFD1, ORAI2, ORC6, OSBPL5, OSGEPL1, OXCT1, OXLD1, PACS1, PAK1, PARK7, PATL2, PAWR, PBK, PCBD1, PCDH12, PCED1A, PCM1, PCNA, PCSK7, PCYOX1, PDCL, PDE4A, PDE7B, PDE8A, PDGFB, PDK1, PDLIM1, PDLIM2, PDLIM7, PDPR, PDZD11, PES1, PEX26, PFN1, PGAM1, PGLS, PGM2, PGPEP1L, PHACTR1, PHC3, PHEX, PHKA2, PHLDA1, PIAS1, PIAS2, PIDD1, PIK3C2A, PIK3IP1, PIK3R3, PIM3, PIP5K1B, PIWIL2, PKM, PLAGL1, PLAT, PLEKHA1, PLEKHG1, PLK1, PLK3, PLK4, PLPPR2, PLXDC1, PLXNB2, PMEPA1, PNRC1, POC1A, POFUT3, POGLUT2, POLD3, POLE2, POLQ, POLR2J3, POMP, PON2, PON3, POU2AF1, POU6F1, PPIL1, PPP1CA, PPP1R16B, PPP1R3E, PRDM1, PRDM8, PRDX3, PRKCZ, PRMT2, PRMT5, PRR11, PSEN2, PSMB2, PSMD14, PSMD9, PTCD3, PTGFRN, PTGIR, PTPN3, PTPN7, PTTG1, PUS1, PVR, PWWP2A, PYGO1, PYM1, QNG1, RAB11FIP3, RAB37, RAB38, RAB39B, RAB9A, RACGAP1, RAD51, RAD51AP1, RAD52, RAD54L, RAD9B, RAN, RAPGEF3, RAPGEF6, RASGRF1, RASSF4, RB1CC1, RBBP8, RBKS, RBM10, RBM12B, RBM4, RBM5, RBM6, RBMS1, RBSN, RCAN1, RCBTB2, RCC1, RDH10, RDH13, RELB, REXO5, RFC3, RFX6, RGS13, RGS3, RGS6, RICTOR, RIF1, RIMS1, RIPOR2, RMI2, RNASET2, RNF121, RNF125, RNF149, RNF19B, RNF207, RNMT, RNPC3, ROS1, RPA3, RPL13, RPL21, RPL31, RPL38, RPLP2, RPS13, RPS21, RPS27, RPS6KA2, RRH, RRM1, RRM2, RRM2B, RSAD2, RTN4IP1, RTP4, RUBCN, SAMD4B, SAR1A, SARAF, SBK1, SBNO1, SCAF1, SCARB2, SCFD2, SCML1, SCML4, SCO1, SCRN1, SCYL3, SDC4, SDR42E1, SDR42E2, SEC14L1, SEC61A2, SECISBP2, SELENOM, SEMA3A, SEMA4C, SENP8, SERINC5, SERPINE2, SESTD1, SETD4, SETD9, SEZ6L, SFT2D1, SGK1, SGK3, SH2B3, SH2D4B, SH3PXD2A, SH3RF2, SHCBP1, SHF, SHISAL2A, SIPA1, SKA1, SKA3, SKI, SLC16A14, SLC16A9, SLC24A2, SLC25A37, SLC25A46, SLC25A5, SLC27A2, SLC28A3, SLC29A1, SLC2A3, SLC33A1, SLC35A3, SLC35E3, SLC41A2, SLC4A4, SLC60A1, SLC7A3, SLC8B1, SLCO5A1, SLFN12, SMARCC2, SMC2, SMC4, SMCO2, SMIM3, SMIM7, SMOX, SNRNP25, SNX12, SORL1, SOX4, SPAG5, SPAG9, SPC24, SPC25, SPDYE2, SPINK5, SPON1, SPRY1, SPTAN1, SQOR, SRD5A3, SREK1IP1, SRGN, SRSF8, SS18L1, SSH2, ST3GAL4, ST6GALNAC1, ST6GALNAC6, STAC, STAM, STARD3, STARD4, STAT1, STAT6, STIL, STK38, STMN1, STMND1, STRIP1, STRIP2, STUM, STX16, STXBP5L, SUN1, SUOX, SURF6, SUSD4, SV2A, SWT1, SYDE2, SYN2, SYNJ1, SYNRG, TAF1, TAGLN2, TANC2, TAOK1, TAP1, TBC1D10A, TBC1D8, TBC1D8B, TBL1X, TC2N, TCAF1, TCF19, TCFL5, TCP11L2, TCTN3, TEP1, TESK1, TEX11, TFRC, TG, TGFBR2, TGFBR3, TGM5, THBS4, THEM4, THRA, TICRR, TIFA, TIMELESS, TIMM23, TIMP1, TIPARP, TIPIN, TJP3, TK1, TLR5, TM6SF1, TM9SF2, TM9SF3, TMA7B, TMED8, TMEM138, TMEM167B, TMEM168, TMEM170B, TMEM181, TMEM217, TMEM218, TMEM272, TMEM50B, TMEM63A, TMEM67, TMEM97, TMSB4X, TMTC2, TNFAIP2, TNFAIP8, TNFRSF4, TNFRSF9, TNFSF10, TNFSF14, TNFSF15, TNIP3, TNRC6A, TNRC6B, TNS4, TOMM7, TOP2A, TOR1A, TOX2, TP63, TPCN1, TPI1, TPT1, TPX2, TRAF4, TRIAP1, TRIB1, TRIM65, TRMT10B, TRMT13, TRMU, TROAP, TSC1, TSHZ2, TSPAN14, TSPAN2, TSPAN32, TTC13, TTC22, TTC3, TTC39A, TTC9C, TTF2, TTLL3, TUBA1B, TUBB, TUBB4B, TUBG1, TUBGCP6, TUSC3, TXK, TXN, U2AF1, UAP1, UAP1L1, UBE2C, UBE2E3, UBE2T, UBE3D, UBE4A, UCK2, UNC13B, UNKL, USP18, USP3, VANGL1, VCAM1, VCAN, VDAC1, VDR, VIM, VIPR1, VLDLR, VOPP1, VPS33A, VPS9D1, VWA2, WARS1, WARS2, WDR25, WDR62, WDR76, WDR89, WEE1, WNT5B, WWP1, XAF1, XCL1, XCL2, XPO7, XRCC2, YIPF4, YPEL2, YWHAE, YY1, ZBED5, ZBTB20, ZBTB4, ZBTB48, ZC3H12C, ZC3H8, ZCCHC8, ZFAND2A, ZFP36L2, ZFP82, ZFP90, ZFYVE21, ZG16B, ZKSCAN2, ZMYM2, ZMYND10, ZNF101, ZNF135, ZNF169, ZNF195, ZNF207, ZNF215, ZNF225, ZNF239, ZNF274, ZNF276, ZNF329, ZNF346, ZNF394, ZNF426, ZNF431, ZNF44, ZNF514, ZNF540, ZNF548, ZNF550, ZNF563, ZNF573, ZNF575, ZNF605, ZNF611, ZNF638, ZNF652, ZNF683, ZNF716, ZNF737, ZNF75A, ZNF773, ZNF814, ZNF844, ZWILCH, ZWINT

Column: BLOODA_ADV-2022-008490-mmc2.xlsx-CATvsUNTR-hgnc_symbol
Caption: Supplemental File 1
Genes (1210): AANAT, AARS2, ABCB4, ABCG4, ABHD18, ABHD2, ABHD5, ABL2, ABLIM1, ACOT7, ACOXL, ACTB, ACTG1, ADA, ADAM17, ADAM28, ADAMTS3, ADAP2, ADCY1, ADPGK, ADPRH, AGO3, AGPAT4, AHI1, AHNAK2, AK4, AK5, AKAP9, ALB, ALOX12, ALPK2, ALS2CL, ALYREF, AMN1, AMY2B, ANGEL2, ANKH, ANKMY1, ANKRD33B, ANKZF1, ANP32E, ANXA5, APBA2, APOBEC2, APOBEC3B, APOBEC3H, APOD, ARAP3, ARFIP1, ARHGAP10, ARHGAP11A, ARHGAP17, ARHGAP19, ARHGAP31, ARHGAP5, ARL17B, ARPC5, ARRDC3, ARV1, ASB2, ASCC2, ASF1B, ASPM, ASTN1, ASTN2, ATF3, ATG16L2, ATM, ATP10D, ATP1A1, ATP5MC1, ATP5MC3, ATP8B4, ATP9A, ATXN2, ATXN3, ATXN7L3, AURKA, AURKB, AUTS2, AXDND1, B3GNT2, B4GALNT3, B4GALT1, BACC1, BAG2, BAP1, BASP1, BATF3, BBIP1, BCAT1, BCKDHB, BCL2L1, BCL2L11, BCL3, BEND3, BHLHE40, BIRC5, BKGD, BLOC1S1, BLVRA, BMPER, BNIP3, BRCA1, BRD10, BRIP1, BTG1, BTN3A1, BTN3A2, BUB1, BUB1B, C12orf75, C14orf119, C1orf50, C3orf18, C4orf50, CACNA1I, CADM1, CALCOCO2, CALM3, CAMK1D, CAMK4, CAPG, CAPN10, CAPRIN2, CARD6, CARMIL3, CASK, CATSPERB, CAV1, CAV2, CBFA2T2, CBX7, CCDC112, CCDC149, CCDC150, CCDC34, CCDC43, CCDC50, CCDC51, CCNA2, CCNB1, CCNB2, CCNE1, CCNF, CCNL2, CCR2, CCR3, CCR8, CD109, CD180, CD38, CD47, CD7, CD74, CD79A, CD80, CD83, CD8B2, CDC20, CDC25A, CDC25C, CDC42BPA, CDC42EP3, CDC45, CDC6, CDCA2, CDCA3, CDCA5, CDCA7, CDCA8, CDH1, CDH17, CDK1, CDK10, CDK9, CDKN2C, CDT1, CENPA, CENPE, CENPF, CENPH, CENPI, CENPL, CENPM, CENPN, CENPU, CENPW, CEP19, CEP55, CEP70, CETN2, CFAP20, CFAP58, CFL1, CHAC2, CHD9, CHEK1, CHMP7, CHRNA6, CHST2, CIITA, CIP2A, CKAP2, CKAP2L, CKAP4, CKAP5, CKS2, CLCC1, CLDN12, CLIC1, CLIC4, CLP1, CLSPN, CMPK2, CNKSR2, CNST, COASY, COL23A1, COL6A1, COL6A2, COL9A2, COLGALT1, COPS3, COPZ2, COTL1, CPM, CRACDL, CRBN, CREBBP, CREBRF, CREG2, CROCC, CRP, CRTC3, CSGALNACT1, CSNK1E, CSRNP2, CTDSPL2, CTNND1, CTTNBP2NL, CUL4A, CXCL9, CXCR3, CYB561, CYB5B, CYP1B1, CYP3A7, CYP4F12, CYP7B1, DAPK1, DAPK2, DBI, DCAF12, DCAF13, DCAF15, DCTPP1, DDX39B, DDX4, DDX6, DEPDC1, DEPDC1B, DERA, DGAT2, DGKD, DGKI, DGLUCY, DHFR, DHFR2, DHRS2, DIAPH3, DIP2C, DLAT, DLD, DLGAP5, DMD, DNAJA1, DNAJC16, DNAJC30, DNAJC5B, DNMT3B, DNTTIP1, DOCK2, DOCK5, DOK5, DPEP2, DPF3, DPYSL2, DRC4, DRP2, DSCAML1, DSCC1, DSN1, DTL, DTNB, DUSP10, DUSP4, DUSP5, DUT, DYRK2, DYRK3, E2F1, E2F2, E2F7, E2F8, EARS2, EBI3, EBNA1BP2, ECT2, EDA2R, EFNA1, EGR1, EGR3, EIF4A1, EIF4E, EIF4ENIF1, ELAPOR1, ELF4, ELOVL6, EML4, EMP1, ENO1, ENOX1, ENPP2, ENPP3, EPB41, EPC1, EPCIP, EPHA4, EPSTI1, ERI2, ERP27, ESCO2, ESPL1, ETF1, ETNK1, ETV6, EVC, EVI5L, EXO1, EZH1, EZH2, F13A1, FAAP24, FABP5, FAF1, FAH, FAM111B, FAM149A, FAM153A, FAM193B, FANCG, FANCI, FAS, FBXL14, FBXL16, FBXO43, FBXW2, FCMR, FEN1, FGD3, FGD4, FGF12, FGF9, FGFR1, FGGY, FHL2, FIBP, FICD, FIP1L1, FLNA, FLT3, FNBP4, FNTA, FOXM1, FOXO1, FOXP1, FOXP2, FRMD4B, FTCDNL1, FUT6, FXYD2, GABRA6, GABRG2, GAD1, GAL3ST4, GALNT11, GALNT6, GAPDH, GARRE1, GBP5, GCNT1, GEN1, GGH, GIMAP7, GINS1, GINS2, GINS3, GK, GMNN, GNAL, GNB5, GNG4, GNLY, GNPNAT1, GOLGA8A, GOLGA8B, GOLIM4, GPCPD1, GPM6B, GPR141, GPR155, GPR160, GPR34, GPR68, GRAMD1A, GRAMD1B, GRAP2, GRIA3, GRIN2B, GRK3, GRSF1, GSE1, GTF2A1, GTF2E1, GTF2IRD1, GTF2IRD2, GTPBP3, GTPBP4, GTSE1, GTSF1L, GUCA1B, GUCY2C, GXYLT2, GZMB, H2AX, H2BC9, H3C3, HACL1, HASPIN, HAUS3, HAVCR2, HBD, HBEGF, HBP1, HDAC4, HDC, HDGFL3, HEATR4, HEBP1, HELLS, HEMK1, HEPH, HERC5, HERPUD2, HHIPL2, HHLA2, HIF1AN, HIVEP1, HJURP, HLA-DMA, HLA-DMB, HLA-DOA, HLA-DPA1, HLA-DPB1, HLA-DQA1, HLA-DQA2, HLA-DQB1, HLA-DRA, HLA-DRB1, HLA-DRB5, HM13, HMCES, HMGB2, HMGB3, HMMR, HMSD, HNRNPAB, HNRNPC, HOMER1, HOOK1, HOOK2, HRK, HSD17B12, HSD17B2, HSPA8, ICA1, ICAM1, ID3, IER3, IER5, IFFO1, IFI44L, IFIT3, IFNG, IFT22, IFT38, IFT81, IGF1R, IGFBP4, IGSF6, IKZF4, IL11RA, IL12RB2, IL17RA, IL17RB, IL18BP, IL18R1, IL24, IL2RA, IL6R, IL7R, ILDR2, ING5, INO80E, INPP1, INSIG1, INTS13, IQCK, IQUB, IRS2, ITCH, ITGA2, ITGAX, ITGB2, ITIH6, ITK, ITPKB, ITPRID1, ITPRIPL1, JAKMIP1, JAKMIP3, JHY, KALRN, KANTR, KAT6A, KCNAB1, KCNC4, KCNK5, KDM2A, KDM7A, KDSR, KHDC1, KIAA0753, KIF11, KIF14, KIF15, KIF18A, KIF18B, KIF20A, KIF22, KIF2C, KIF4A, KIFC1, KIRREL3, KIT, KITLG, KIZ, KLF2, KLF3, KLHL20, KLHL35, KLHL36, KLRC1, KMT2D, KNL1, KNTC1, KPNA2, KPNA5, KRT7, L3MBTL4, LAIR1, LANCL2, LAP3, LAPTM4B, LARS1, LAYN, LCAT, LCOR, LDHA, LDLRAP1, LEMD2, LGALS1, LGALS3, LGALS9, LHX4, LIF, LIG3, LIN7C, LIPT2, LMBR1L, LMCD1, LMNB1, LMNB2, LOXL1, LPAR6, LPIN1, LPXN, LRIT3, LRP8, LRRC37B, LRRC3B, LRRC59, LRRC8B, LRRN2, LST1, LTB, LUC7L, LUC7L3, LY9, LZTR1, LZTS3, MAD2L1, MAGED1, MAK, MAML2, MAN1A1, MAN1C1, MAP3K8, MAPK13, MBOAT7, MBP, MCF2L, MCM10, MCM2, MCM3, MCM3AP, MCM4, MCM5, MDM4, MEAK7, MED15, MED17, MED20, MEGF6, MELK, MEMO1, MGAT1, MGLL, MGST3, MID2, MKI67, MLANA, MLXIP, MMD, MND1, MOK, MPHOSPH8, MPP1, MPZL1, MREG, MRPL36, MRPL50, MRPL51, MRPS15, MT-CO2, MT-CO3, MT-CYB, MT-ND1, MT1E, MT1F, MT2A, MTERF4, MTFR2, MTHFR, MTRFR, MVP, MXI1, MYB, MYBL2, MYH4, MYO7B, MZB1, N4BP2L2, NANP, NAV2, NCAPD2, NCAPG, NCAPG2, NCAPH, NCR3, NDFIP2, NECAB3, NEGR1, NEIL3, NEK2, NFIL3, NFKBIA, NFRKB, NHS, NIPAL2, NIPSNAP3A, NKAP, NKTR, NLRP1, NOCT, NOL4L, NOL9, NOP16, NOP2, NOSIP, NOSTRIN, NPHP3, NPIPB15, NPM3, NQO1, NR1D2, NR4A3, NR5A2, NRBP2, NRM, NRP1, NRP2, NSUN6, NTRK1, NUDT18, NUF2, NUFIP2, NUP93, OAZ2, OBSCN, OCA2, OCM, OFD1, ORAI2, ORC6, OSBPL5, OSGEPL1, OXCT1, OXLD1, PACS1, PAK1, PARK7, PATL2, PAWR, PBK, PCBD1, PCDH12, PCED1A, PCM1, PCNA, PCSK7, PCYOX1, PDCL, PDE4A, PDE7B, PDE8A, PDGFB, PDK1, PDLIM1, PDLIM2, PDLIM7, PDPR, PDZD11, PES1, PEX26, PFN1, PGAM1, PGM2, PGPEP1L, PHACTR1, PHC3, PHEX, PHKA2, PHLDA1, PIAS1, PIAS2, PIDD1, PIK3C2A, PIK3IP1, PIK3R3, PIM3, PIP5K1B, PIWIL2, PKM, PLAGL1, PLAT, PLEKHA1, PLEKHG1, PLK1, PLK3, PLK4, PLPPR2, PLXDC1, PLXNB2, PMEPA1, PNRC1, POC1A, POFUT3, POGLUT2, POLD3, POLE2, POLQ, POLR2J3, POMP, PON2, PON3, POU2AF1, PPIL1, PPP1CA, PPP1R16B, PPP1R3E, PRDM1, PRDM8, PRDX3, PRKCZ, PRMT2, PRMT5, PRR11, PSEN2, PSMB2, PSMD14, PSMD9, PTCD3, PTGFRN, PTGIR, PTPN3, PTPN7, PTTG1, PUS1, PVR, PWWP2A, PYGO1, PYM1, QNG1, RAB11FIP3, RAB37, RAB38, RAB39B, RAB9A, RACGAP1, RAD51, RAD51AP1, RAD52, RAD54L, RAD9B, RAN, RAPGEF3, RAPGEF6, RASGRF1, RASSF4, RB1CC1, RBBP8, RBKS, RBM10, RBM12B, RBM4, RBM5, RBM6, RBMS1, RBSN, RCAN1, RCBTB2, RCC1, RDH10, RDH13, RELB, REXO5, RFC3, RFX6, RGS13, RGS3, RGS6, RICTOR, RIF1, RIMS1, RIPOR2, RMI2, RNASET2, RNF121, RNF125, RNF149, RNF19B, RNF207, RNMT, RNPC3, ROS1, RPA3, RPL13, RPL21, RPL31, RPL38, RPLP2, RPS13, RPS21, RPS27, RPS6KA2, RRH, RRM1, RRM2, RRM2B, RSAD2, RTN4IP1, RTP4, RUBCN, SAMD4B, SAR1A, SARAF, SBK1, SBNO1, SCAF1, SCARB2, SCFD2, SCML1, SCML4, SCO1, SCRN1, SCYL3, SDC4, SDR42E1, SDR42E2, SEC14L1, SEC61A2, SECISBP2, SELENOM, SEMA3A, SEMA4C, SENP8, SERINC5, SERPINE2, SESTD1, SETD4, SETD9, SEZ6L, SFT2D1, SGK1, SGK3, SH2B3, SH2D4B, SH3PXD2A, SH3RF2, SHCBP1, SHF, SHISAL2A, SIPA1, SKA1, SKA3, SKI, SLC16A14, SLC16A9, SLC24A2, SLC25A37, SLC25A46, SLC25A5, SLC27A2, SLC28A3, SLC29A1, SLC2A3, SLC33A1, SLC35A3, SLC35E3, SLC41A2, SLC4A4, SLC60A1, SLC7A3, SLC8B1, SLCO5A1, SLFN12, SMARCC2, SMC2, SMC4, SMCO2, SMIM3, SMIM7, SMOX, SNRNP25, SNX12, SORL1, SOX4, SPAG5, SPAG9, SPC24, SPC25, SPDYE2, SPINK5, SPON1, SPRY1, SPTAN1, SQOR, SRD5A3, SREK1IP1, SRGN, SRSF8, SS18L1, SSH2, ST3GAL4, ST6GALNAC1, ST6GALNAC6, STAC, STAM, STARD3, STARD4, STAT1, STAT6, STIL, STK38, STMN1, STMND1, STRIP1, STRIP2, STUM, STX16, STXBP5L, SUN1, SUOX, SURF6, SUSD4, SV2A, SWT1, SYDE2, SYN2, SYNJ1, SYNRG, TAF1, TAGLN2, TANC2, TAOK1, TAP1, TBC1D10A, TBC1D7, TBC1D8, TBC1D8B, TBL1X, TC2N, TCAF1, TCF19, TCFL5, TCP11L2, TCTN3, TEP1, TESK1, TEX11, TFRC, TG, TGFBR2, TGFBR3, TGM5, THBS4, THEM4, THRA, TICRR, TIFA, TIMELESS, TIMM23, TIMP1, TIPARP, TIPIN, TJP3, TK1, TLR5, TM6SF1, TM9SF2, TM9SF3, TMED8, TMEM138, TMEM167B, TMEM168, TMEM170B, TMEM181, TMEM217, TMEM218, TMEM272, TMEM50B, TMEM63A, TMEM67, TMEM97, TMSB4X, TMTC2, TNFAIP2, TNFAIP8, TNFRSF4, TNFRSF9, TNFSF10, TNFSF14, TNFSF15, TNIP3, TNRC6A, TNRC6B, TNS4, TOMM7, TOP2A, TOR1A, TOX2, TP63, TPCN1, TPI1, TPT1, TPX2, TRAF4, TRIAP1, TRIB1, TRIM65, TRMT10B, TRMT13, TRMU, TROAP, TSC1, TSHZ2, TSPAN14, TSPAN2, TSPAN32, TTC13, TTC22, TTC3, TTC39A, TTC9C, TTF2, TTLL3, TUBA1B, TUBB, TUBB4B, TUBG1, TUBGCP6, TUSC3, TXK, TXN, U2AF1, UAP1, UAP1L1, UBE2C, UBE2E3, UBE2T, UBE3D, UBE4A, UCK2, UNC13B, UNKL, USP18, USP3, VANGL1, VCAM1, VCAN, VDAC1, VDR, VIM, VIPR1, VLDLR, VOPP1, VPS33A, VPS9D1, VWA2, WARS1, WARS2, WDR25, WDR62, WDR76, WDR89, WEE1, WNT5B, WWP1, XAF1, XCL1, XCL2, XPO7, XRCC2, YIPF4, YPEL2, YWHAE, YY1, ZBED5, ZBTB20, ZBTB4, ZBTB48, ZC3H12C, ZC3H8, ZCCHC8, ZFAND2A, ZFP36L2, ZFP82, ZFP90, ZFYVE21, ZG16B, ZKSCAN2, ZMYM2, ZMYND10, ZNF101, ZNF135, ZNF169, ZNF195, ZNF207, ZNF215, ZNF225, ZNF239, ZNF274, ZNF276, ZNF329, ZNF346, ZNF394, ZNF426, ZNF431, ZNF44, ZNF514, ZNF540, ZNF548, ZNF550, ZNF563, ZNF573, ZNF575, ZNF605, ZNF611, ZNF638, ZNF652, ZNF683, ZNF716, ZNF75A, ZNF773, ZNF814, ZNF844, ZWILCH, ZWINT

Column: BLOODA_ADV-2022-008490-mmc2.xlsx-FMC63vsUNTR-geneid
Caption: Supplemental File 1
Genes (659): AANAT, ABCB4, ABCG8, ACBD7, ACOT7, ACSL1, ADA2, ADAM28, ADAP2, ADGRA3, ADPRH, ADRB2, AEN, AFAP1, ALS2CL, ANKH, ANKRD33B, APBA2, APOBEC3B, APOBEC3H, APTX, ARHGAP10, ARHGAP11A, ARHGAP19, ARHGAP31, ASB2, ASCC2, ASF1B, ASPM, ATF3, ATP1A1, ATP8B4, AUP1, AURKA, AURKB, AUTS2, B3GNT4, BACE2, BAP1, BATF3, BCKDHB, BCL2L11, BEND3, BHLHE40, BIRC5, BKGD, BLM, BNIP3, BRD9, BRIP1, BSND, BUB1, BUB1B, C12orf75, C1orf162, C1orf94, C20orf96, C9orf72, CACNA1A, CACNA1D, CACNA1F, CACNA1I, CALCOCO2, CAMSAP2, CAPN13, CARD6, CATSPERB, CAV1, CCDC150, CCDC197, CCDC34, CCL5, CCNA2, CCNB1, CCNB2, CCNE1, CCNF, CCNL2, CCR2, CD38, CD70, CD79A, CD83, CDC14B, CDC20, CDC25A, CDC25C, CDC42BPA, CDC42EP3, CDC45, CDCA2, CDCA3, CDCA5, CDCA7, CDCA8, CDH13, CDK1, CDK9, CDKN2C, CECR2, CENPA, CENPE, CENPF, CENPL, CENPN, CENPU, CENPW, CEP15, CEP55, CEP68, CFAP58, CHDH, CHRNA6, CHST2, CIITA, CKAP2L, CKS2, CLCC1, CLNK, CLSPN, CNNM3, COASY, COL12A1, COL6A1, COL6A2, COL9A2, COLGALT1, COPZ2, COQ2, CPAP, CPM, CROCC, CSGALNACT1, CSNK1E, CSRNP2, CYB561, CYB5B, CYP1A1, CYP1A2, CYP1B1, CYP2C9, DACT1, DAPK2, DBF4B, DCAF12, DDIT3, DDX4, DEPDC1, DEPDC1B, DERA, DGKI, DHDH, DHFR2, DIAPH3, DLGAP5, DNAJC16, DNASE1L1, DNMT3B, DPEP2, DPF3, DPH6, DPY30, DRC8, DRP2, DSCC1, DTL, DTYMK, DUSP4, DYNLT1, DYRK2, E2F1, E2F2, E2F7, E2F8, EBI3, ECM2, ECT2, EGFLAM, EGR1, EGR3, EIF4A1, EML2, EML3, EMP1, ENC1, ENOX1, ENPP3, EPB41, EPSTI1, ESCO2, ESPL1, EVC, EXO1, EZH2, FAAP24, FABP5, FAF1, FAM174B, FAM229B, FANCG, FANCI, FBXL14, FBXO43, FEN1, FGD4, FGF4, FIBP, FILIP1L, FLNA, FNDC3B, FOXM1, FRAS1, GAL3ST4, GAPDH, GATD1, GBA1, GCNT1, GCNT2, GEMIN5, GEN1, GET3, GGACT, GGH, GINS3, GLIS3, GLT1D1, GNB5, GNG4, GPCPD1, GPR183, GRIK2, GRK3, GSE1, GSPT2, GTF2IRD1, GTPBP3, GTSE1, GTSF1L, GXYLT2, GZMB, H1-3, H2BC9, H3C7, HASPIN, HAUS3, HAVCR2, HBEGF, HDAC5, HEMK2, HERC5, HIC2, HIF1AN, HIVEP1, HJURP, HLA-DPB1, HLA-DRA, HMGB2, HMGB3, HMMR, HOMER1, HSD17B12, HYKK, ICA1, ICAM1, IDH3A, IER5, IFNG, IFT140, IFT38, IGSF6, IKZF4, IL12RB2, IL15RA, IL17RB, IL2RA, IL7R, ILDR2, INSR, IPPK, ITGAX, ITIH6, JADE2, JAG1, KAT6A, KBTBD11, KBTBD4, KCNK5, KCTD1, KCTD21, KCTD4, KHDRBS3, KIAA0753, KIAA1217, KIF11, KIF13B, KIF14, KIF15, KIF18A, KIF18B, KIF20A, KIF23, KIF2C, KIF4A, KIFC1, KLF2, KLF3, KLHL35, KLHL36, KLKB1, KNL1, KNTC1, KPNA2, KRT79, LAIR1, LAYN, LDLRAP1, LIPT2, LMCD1, LPAR6, LRP8, LRRC46, LY9, LZTR1, MAL, MAN1C1, MAP3K8, MCAM, MCM10, MCM2, MCM4, MDM4, MED20, MEGF6, MELK, MEMO1, MEST, MET, MGAT1, MGLL, MINDY4, MKI67, MON1A, MPHOSPH8, MPP1, MROH8, MRPL46, MT1E, MT2A, MXI1, MYB, MYBL2, MYO1G, MYO7A, MYORG, NAV2, NCAPG, NCAPH, NCF2, NCR3, NDC80, NECAB3, NEIL3, NEK2, NEK6, NFIL3, NFKBIA, NFKBIB, NHS, NIPAL2, NIPSNAP3A, NOCT, NOP2, NOSTRIN, NOX4, NPHP3, NPM3, NPTX1, NQO1, NR1H3, NR4A3, NRIP2, NSUN5, NTRK2, NUF2, OAS1, OBSCN, ORC1, ORC6, ORMDL3, OSGEPL1, PAK1, PAK3, PARD3, PCDH12, PCNA, PDE4A, PDE7B, PDE8A, PDGFB, PDIA5, PDLIM1, PDZD11, PGAM1, PGPEP1L, PHLDA1, PIAS2, PIF1, PIPOX, PLAGL1, PLK1, PLK4, PLPP5, PLPPR2, PLXDC1, PLXNA1, PNRC1, POC1A, POFUT2, POGLUT2, POLA1, POLD3, POLE2, POLQ, POLR3B, POLR3H, PON2, PON3, POR, POU2AF1, POU6F1, PPP1R13B, PPP2R2D, PRC1, PRDX3, PROM2, PRR11, PRUNE2, PSEN2, PSRC1, PTGFRN, PTGIR, PTPDC1, PTPN3, PTTG1, PWWP2A, PXDN, R3HDM4, RAB37, RACGAP1, RAD51, RAD51AP1, RAD54L, RAD9B, RALGPS2, RASAL1, RASGRF1, RASSF3, RBBP8, RBP2, RCBTB2, RCOR3, RELB, REX1BD, RGL1, RGS6, RIF1, RIPOR1, RMI2, RNF130, RNF207, RNMT, RORB, RPA3, RPL36, RPLP2, RRM1, RRM2, RSAD2, RTN4IP1, RTP4, SACK1D, SCFD2, SCML1, SCML4, SCO1, SCUBE1, SDC4, SDE2, SDR42E1, SEMA4C, SERPINE2, SGK1, SH2D4A, SH3BP4, SH3TC2, SHC4, SHCBP1, SHF, SIRPG, SKA1, SKA3, SLC16A14, SLC25A53, SLC27A2, SLC28A3, SLC2A13, SLC30A6, SLC35E3, SLC9B1, SLFN12, SLIT2, SMCO2, SMIM19, SMIM3, SMOX, SMTN, SNX12, SORL1, SORT1, SOX5, SOX8, SPA17, SPAG5, SPC24, SPC25, SPON1, SPON2, SPRY1, SRGAP3, ST3GAL4, ST8SIA5, STAM, STARD4, STAT1, STIL, STMN1, STMND1, STRIP2, SUOX, SUSD1, SUSD4, SV2A, SV2C, SYNJ1, SYTL2, TAF1, TAGLN2, TANC2, TC2N, TDRD9, TESK1, TEX48, TFRC, TGFBR3, TGM4, THEM4, THNSL2, TICRR, TIMELESS, TJP2, TK1, TM6SF1, TMEM138, TMEM154, TMEM200A, TMEM217, TMEM229B, TMEM26, TMEM50B, TMPRSS13, TNC, TNFAIP2, TNFAIP8, TNFRSF4, TNFRSF9, TNNI1, TNPO3, TOP2A, TOR1A, TOX2, TP53INP2, TPRG1L, TPX2, TRAF4, TRAM2, TRANK1, TRIB1, TRIO, TRMT13, TRMU, TROAP, TSNAXIP1, TSPOAP1, TSPYL6, TTC22, TUBA1B, TUBB, TUBB4B, TUBD1, TXNDC5, UBE2C, UBE2T, UBR7, UCK2, UFD1, UQCC5, USP18, VAMP2, VAV3, VDR, VPS33A, VPS9D1, VWA2, VWDE, WARS1, WDR25, WDR62, WDR76, WDR89, WEE1, XCL1, XPO7, XXYLT1, YDJC, YPEL2, ZAN, ZBTB4, ZC2HC1C, ZC3H12C, ZC3H8, ZCCHC14, ZCCHC8, ZFP36L2, ZFP90, ZFYVE19, ZG16B, ZKSCAN2, ZKSCAN5, ZNF101, ZNF169, ZNF274, ZNF276, ZNF346, ZNF394, ZNF425, ZNF514, ZNF527, ZNF546, ZNF563, ZNF573, ZNF585B, ZNF652, ZNF683, ZNF691, ZNF737, ZNF773, ZNF780B, ZNF850, ZSWIM3

Column: BLOODA_ADV-2022-008490-mmc2.xlsx-FMC63vsUNTR-hgnc_symbol
Caption: Supplemental File 1
Genes (655): AANAT, ABCB4, ABCG8, ACBD7, ACOT7, ACSL1, ADA2, ADAM28, ADAP2, ADGRA3, ADPRH, ADRB2, AEN, AFAP1, ALS2CL, ANKH, ANKRD33B, APBA2, APOBEC3B, APOBEC3H, APTX, ARHGAP10, ARHGAP11A, ARHGAP19, ARHGAP31, ASB2, ASCC2, ASF1B, ASPM, ATF3, ATP1A1, ATP8B4, AUP1, AURKA, AURKB, AUTS2, B3GNT4, BACE2, BAP1, BATF3, BCKDHB, BCL2L11, BEND3, BHLHE40, BIRC5, BKGD, BLM, BNIP3, BRD9, BRIP1, BSND, BUB1, BUB1B, C12orf75, C1orf162, C1orf94, C20orf96, C9orf72, CACNA1A, CACNA1D, CACNA1F, CACNA1I, CALCOCO2, CAMSAP2, CAPN13, CARD6, CATSPERB, CAV1, CCDC150, CCDC197, CCDC34, CCL5, CCNA2, CCNB1, CCNB2, CCNE1, CCNF, CCNL2, CCR2, CD38, CD79A, CD83, CDC14B, CDC20, CDC25A, CDC25C, CDC42BPA, CDC42EP3, CDC45, CDCA2, CDCA3, CDCA5, CDCA7, CDCA8, CDH13, CDK1, CDK9, CDKN2C, CECR2, CENPA, CENPE, CENPF, CENPL, CENPN, CENPU, CENPW, CEP15, CEP55, CEP68, CFAP58, CHDH, CHRNA6, CHST2, CIITA, CKAP2L, CKS2, CLCC1, CLNK, CLSPN, CNNM3, COASY, COL12A1, COL6A1, COL6A2, COL9A2, COLGALT1, COPZ2, COQ2, CPAP, CPM, CROCC, CSGALNACT1, CSNK1E, CSRNP2, CYB561, CYB5B, CYP1A1, CYP1A2, CYP1B1, CYP2C9, DACT1, DAPK2, DBF4B, DCAF12, DDIT3, DDX4, DEPDC1, DEPDC1B, DERA, DGKI, DHDH, DHFR2, DIAPH3, DLGAP5, DNAJC16, DNASE1L1, DNMT3B, DPEP2, DPF3, DPH6, DPY30, DRC8, DRP2, DSCC1, DTL, DTYMK, DUSP4, DYNLT1, DYRK2, E2F1, E2F2, E2F7, E2F8, EBI3, ECM2, ECT2, EGFLAM, EGR1, EGR3, EIF4A1, EML2, EML3, EMP1, ENC1, ENOX1, ENPP3, EPB41, EPSTI1, ESCO2, ESPL1, EVC, EXO1, EZH2, FAAP24, FABP5, FAF1, FAM174B, FAM229B, FANCG, FANCI, FBXL14, FBXO43, FEN1, FGD4, FGF4, FIBP, FILIP1L, FLNA, FNDC3B, FOXM1, FRAS1, GAL3ST4, GAPDH, GATD1, GBA1, GCNT1, GCNT2, GEMIN5, GEN1, GET3, GGACT, GGH, GINS3, GLIS3, GLT1D1, GNB5, GNG4, GPCPD1, GPR183, GRIK2, GRK3, GSE1, GSPT2, GTF2IRD1, GTPBP3, GTSE1, GTSF1L, GXYLT2, GZMB, H1-3, H2BC9, H3C7, HASPIN, HAUS3, HAVCR2, HBEGF, HDAC5, HEMK2, HERC5, HIC2, HIF1AN, HIVEP1, HJURP, HLA-DPB1, HLA-DRA, HMGB2, HMGB3, HMMR, HOMER1, HSD17B12, HYKK, ICA1, ICAM1, IDH3A, IER5, IFNG, IFT140, IFT38, IGSF6, IKZF4, IL12RB2, IL15RA, IL17RB, IL2RA, IL7R, ILDR2, INSR, IPPK, ITGAX, ITIH6, JADE2, JAG1, KAT6A, KBTBD11, KBTBD4, KCNK5, KCTD1, KCTD21, KCTD4, KHDRBS3, KIAA0753, KIAA1217, KIF11, KIF13B, KIF14, KIF15, KIF18A, KIF18B, KIF20A, KIF2C, KIF4A, KIFC1, KLF2, KLF3, KLHL35, KLHL36, KLKB1, KNL1, KNTC1, KPNA2, KRT79, LAIR1, LAYN, LDLRAP1, LIPT2, LMCD1, LPAR6, LRP8, LRRC46, LY9, LZTR1, MAL, MAN1C1, MAP3K8, MCM10, MCM2, MCM4, MDM4, MED20, MEGF6, MELK, MEMO1, MEST, MET, MGAT1, MGLL, MINDY4, MKI67, MON1A, MPHOSPH8, MPP1, MROH8, MRPL46, MT1E, MT2A, MXI1, MYB, MYBL2, MYO18A, MYO1G, MYO7A, MYORG, NAV2, NCAPG, NCAPH, NCF2, NCR3, NDC80, NECAB3, NEIL3, NEK2, NEK6, NFIL3, NFKBIA, NFKBIB, NHS, NIPAL2, NIPSNAP3A, NOCT, NOP2, NOSTRIN, NOX4, NPEPL1, NPHP3, NPM3, NQO1, NR1H3, NR4A3, NRIP2, NSUN5, NTRK2, NUF2, OBSCN, ORC1, ORC6, ORMDL3, OSGEPL1, PAK1, PAK3, PARD3, PCDH12, PCNA, PDE4A, PDE7B, PDE8A, PDGFB, PDIA5, PDLIM1, PDZD11, PGAM1, PGPEP1L, PHLDA1, PIAS2, PIF1, PIPOX, PLAGL1, PLK1, PLK4, PLPP5, PLPPR2, PLXDC1, PLXNA1, PNRC1, POC1A, POFUT2, POGLUT2, POLA1, POLD3, POLE2, POLQ, POLR3B, POLR3H, PON2, PON3, POR, POU2AF1, PPP1R13B, PPP2R2D, PRC1, PRDX3, PROM2, PRR11, PRUNE2, PSEN2, PSRC1, PTGFRN, PTGIR, PTPDC1, PTPN3, PTTG1, PWWP2A, PXDN, R3HDM4, RAB37, RACGAP1, RAD51, RAD51AP1, RAD54L, RAD9B, RALGPS2, RASAL1, RASGRF1, RASSF3, RBBP8, RBP2, RCBTB2, RCOR3, RELB, REX1BD, RGL1, RGS6, RIF1, RIPOR1, RMI2, RNF130, RNF207, RNMT, RORB, RPA3, RPL36, RPLP2, RRM1, RRM2, RSAD2, RTN4IP1, RTP4, SACK1D, SCFD2, SCML1, SCML4, SCO1, SCUBE1, SDC4, SDE2, SDR42E1, SEMA4C, SERPINE2, SGK1, SH2D4A, SH3BP4, SH3TC2, SHC4, SHCBP1, SHF, SIRPG, SKA1, SKA3, SLC16A14, SLC25A53, SLC27A2, SLC28A3, SLC2A13, SLC30A6, SLC35E3, SLC9B1, SLFN12, SLIT2, SMCO2, SMIM19, SMIM3, SMOX, SMTN, SNX12, SORL1, SORT1, SOX5, SOX8, SPA17, SPAG5, SPC24, SPC25, SPON1, SPON2, SPRY1, SRGAP3, ST3GAL4, ST8SIA5, STAM, STARD4, STAT1, STIL, STMN1, STMND1, STRIP2, SUOX, SUSD1, SUSD4, SV2A, SV2C, SYNJ1, SYTL2, TAF1, TAGLN2, TANC2, TBC1D7, TC2N, TDRD9, TESK1, TEX48, TFRC, TGFBR3, TGM4, THEM4, THNSL2, TICRR, TIMELESS, TJP2, TK1, TM6SF1, TMEM138, TMEM154, TMEM200A, TMEM217, TMEM229B, TMEM26, TMEM50B, TMPRSS13, TNC, TNFAIP2, TNFAIP8, TNFRSF4, TNFRSF9, TNNI1, TNPO3, TOP2A, TOR1A, TOX2, TP53INP2, TPRG1L, TPX2, TRAF4, TRAM2, TRANK1, TRIB1, TRIO, TRMT13, TRMU, TROAP, TSNAXIP1, TSPOAP1, TSPYL6, TTC22, TUBA1B, TUBB, TUBB4B, TUBD1, TXNDC5, UBE2C, UBE2T, UBR7, UCK2, UFD1, UQCC5, USP18, VAMP2, VAV3, VDR, VPS33A, VPS9D1, VWA2, VWDE, WARS1, WDR25, WDR62, WDR76, WDR89, WEE1, XCL1, XPO7, XXYLT1, YDJC, YPEL2, ZAN, ZBTB4, ZC2HC1C, ZC3H12C, ZC3H8, ZCCHC14, ZCCHC8, ZFP36L2, ZFP90, ZFYVE19, ZG16B, ZKSCAN2, ZKSCAN5, ZNF101, ZNF169, ZNF274, ZNF276, ZNF346, ZNF394, ZNF425, ZNF514, ZNF527, ZNF546, ZNF563, ZNF573, ZNF585B, ZNF652, ZNF683, ZNF691, ZNF773, ZNF780B, ZNF850, ZSWIM3

Column: BLOODA_ADV-2022-008490-mmc3.xlsx-CATvsFMC63-geneid
Caption: Supplemental File 2
Genes (49): ANLN, ASPM, ATP8B4, BASP1, BCAT1, C2CD2, CARMIL2, CCL3L3, CCL4, CDC14B, CIITA, COL6A3, CSF2, CSTB, CXCL8, DGKI, DNAJC5B, DOCK5, ECT2, ELL2, ENOX1, EVI5, FAM234B, FGF2, FLT1, FOXP3, GADD45GIP1, GAMT, GNG8, GUK1, H3C7, HDGFL3, IFNG, MRPL14, NAA10, NCALD, P2RX5, PIP5K1B, PMFBP1, PTPN14, RPL18, RPL29, RPLP2, RPS5, RPS9, SLC14A1, TCF4, TNFSF4, ZBED2

Column: BLOODA_ADV-2022-008490-mmc3.xlsx-CATvsFMC63-hgnc_symbol
Caption: Supplemental File 2
Genes (48): ANLN, ASPM, ATP8B4, BASP1, BCAT1, C2CD2, CARMIL2, CCL3L1, CCL4, CDC14B, CIITA, COL6A3, CSF2, CSTB, CXCL8, DGKI, DNAJC5B, DOCK5, ECT2, ELL2, ENOX1, EVI5, FAM234B, FGF2, FLT1, FOXP3, GADD45GIP1, GAMT, GUK1, H3C7, HDGFL3, IFNG, MRPL14, NAA10, NCALD, P2RX5, PIP5K1B, PMFBP1, PTPN14, RPL18, RPL29, RPLP2, RPS5, RPS9, SLC14A1, TCF4, TNFSF4, ZBED2
